Paper: PMC11143668
Source: Rummagene, which extracts columns of genes from supplementary tables. Genes are given as human symbols even where the study used another organism, and not in the table's order.

Column: 12967_2024_5337_MOESM1_ESM.xlsx-Proteins_only_in_cultured-Gene_name; 12967_2024_5337_MOESM2_ESM.docx-0-Gene_name
Genes (11): KCNK1, EIF5, PPDPF, DNAJC7, SPCS3, PNKD, CCNB2, ARL2, ANXA6, SELENOT, MT1G

Column: 12967_2024_5337_MOESM2_ESM.docx-1-Receptor
Genes (9): MME, FUT4, CD34, B2M, CXCR2, CD14, SELL, CD101, CEACAM8
